Paper: PMC8803605
Source: Rummagene, which extracts columns of genes from supplementary tables. Genes are given as human symbols even where the study used another organism, and not in the table's order.

Column: 42255_2021_518_MOESM16_ESM.xlsx-fig_raw_data-Unnamed_1
Genes (18): ACAA2 ACACB ACADL ACSL1 APOB DGAT2 ELOVL5 FASN GPAM HMGCR HMGCS1 HMGCS2 MLXIPL MTTP PPARG PPARGC1A SCD SREBF2
